Paper: PMC7743945
Source: Rummagene, which extracts columns of genes from supplementary tables. Genes are given as human symbols even where the study used another organism, and not in the table's order.

Column: pone.0242543.s001.docx-0-Unnamed_0
Caption: cells incubated with the distinct omega-3 enriched oils (Fig 2A and S1 Table in **S1 File**)  (DOCX)  Click here for additional data file
Genes (7): CD14, CD163, CD300LF, CD36, CD68, CD80, MRC1
